Paper: PMC12342003
Source: Rummagene, which extracts columns of genes from supplementary tables. Genes are given as human symbols even where the study used another organism, and not in the table's order.

Column: Image1.pdf-6-Node
Genes (5): ATM APAF1 ATR AKT1 JUN

Column: Image1.pdf-6-Effector_node_s
Genes (6): PDK1 SSB FOS JUN CASP3 CYCS

Column: Image1.pdf-7-BAD
Genes (5): MYC MAP2K7 BAX CHEK2 BCL2

Column: Image1.pdf-8-ROS
Genes (8): CHEK2 MYC CHEK1 CFLAR CASP8 CASP9 FADD APAF1

Column: Image1.pdf-9-p16
Genes (6): TCEAL1 CDC25A ATM JUN BAX ATR

Column: Image1.pdf-11-G1_S_transition
Genes (5): IRS1 MAPK8 HR GRB2 GAB1

Column: Image1.pdf-12-Unnamed_0
Genes (8): MAPK14 LEF1 MAPK8 JUN MDM2 MLH1 MRC1 MAP2K7

Column: Image1.pdf-12-S6K
Genes (8): ATR MAPK8 AKT1 MLH1 ATM ZHX2 NLK MYC

Column: Image1.pdf-13-ERK
Genes (7): RHEB SMAD3 MAPK14 AKT1 AKT1S1 RPS6KB1 LEF1

Column: Image1.pdf-16-CHEK1
Genes (9): CHEK2 PTEN SSB CASP3 ROS1 GAB1 IRS1 MDM2 AKT1

Column: Image1.pdf-17-PTEN
Genes (5): ZHX2 RHEB RB1 RPS6KB1 ROS1

Column: Image1.pdf-18-Unnamed_0
Genes (7): TNF TRAF2 SMAD3 SSB TRADD SHC1 XYLT2

Column: Image1.pdf-20-Node
Genes (9): APAF1 ATM JUN AKT1 CASP3 BCL2 ATR BAX BAD

Column: Image1.pdf-23-LEF1
Genes (8): MDM2 SIK1 MLH1 MRC1 MAP2K7 MAPK14 MYC NR1H2

Column: Image1.pdf-25-PARP
Genes (9): AKT1S1 RHEB SHC1 PTEN ROS1 RB1 ZHX2 PDK1 RPS6KB1

Column: Image1.pdf-26-SMAD3
Genes (5): XYLT2 SSB TNF TRAF2 TRADD
